Paper: PMC8615356
Gene lists read by software from the paper's tables and supplementary files (Rummagene). Names were converted to human gene symbols, whatever the organism studied; row order is not kept.

Column: biomolecules-11-01628.nxml--Gene_Name
Caption: using String database showed that MBP interacts with eight major proteomic groups presented in **Table 1**  List of potential MBP interacting proteins. PSMs—Peptide-Spectrum MatchesRPS16RPS19RPS20RPS23RPL11RPL12RPL18ALTV1RPL7RPS24RPS11RPL26RPS3ARPL24RPL14MRPS31ACO2NOA1FASTKD5CLPBPHB1PHB2SSBP1SLC25A13DDX28HADHALARS2PAICSSHMT2PGAM5RALYGTF3C5SRRM1HNRNPA0SRP72STAU1ADARTARDBPANXA1CTNND1CPNE3FLNBMSNTGM3PFN1TLN1DPYSL3CKAP5DYNC1H1TUBB2BMAGEB2RNF40SUMO2USP10MAGED2USP5HSPA4NPM1NAP1L4H1-10IPO7ASNSPDIA3ATP1A1BAF53APRIC295
Genes (66): ACO2 ACTL6A ADAR ANXA1 ASNS ATP1A1 CKAP5 CLPB CPNE3 CTNND1 DDX28 DPYSL3 DYNC1H1 FASTKD5 FLNB GCN1 GTF3C5 H1-10 HADHA HNRNPA0 HSPA4 IPO7 LARS2 LTV1 MAGEB2 MAGED2 MRPS31 MSN NAP1L4 NOA1 NPM1 PAICS PDIA3 PFN1 PGAM5 PHB1 PHB2 RALY RNF40 RPL11 RPL12 RPL14 RPL18A RPL24 RPL26 RPL7 RPS11 RPS16 RPS19 RPS20 RPS23 RPS24 RPS3A SHMT2 SLC25A13 SRP72 SRRM1 SSBP1 STAU1 SUMO2 TARDBP TGM3 TLN1 TUBB2B USP10 USP5
